Paper: PMC7666727
Gene lists read by software from the paper's tables and supplementary files (Rummagene). Names were converted to human gene symbols, whatever the organism studied; row order is not kept.

Column: CAM4-9-8397-s001.docx-0-Gene
Caption: Supplementary Material  Click here for additional data file
Genes (16): ZNF148 AKT1 TERT EIF1AX GNAS TSHR RET CTNNB1 TP53 KRAS EZH1 HRAS PIK3CA BRAF SPOP NRAS

Column: CAM4-9-8397-s001.docx-1-Gene
Caption: Supplementary Material  Click here for additional data file
Genes (34): PAX8 PICALM NCOA4 AGK TRIM33 CREB3L3 SQSTM1 BRAF AKAP9 IRF2BP2 CCDC6 PRKAR1A GFPT1 PPARG NFYA THADA SND1 TANK NTRK1 CCDC186 RBMS3 TPM3 AFAP1L2 LMO7 OSBPL9 RET NTRK3 TPR ALK KIAA1217 KLHL7 STRN ETV6 KIAA1549
